Paper: PMC12660600
Source: Rummagene, which extracts columns of genes from supplementary tables. Genes are given as human symbols even where the study used another organism, and not in the table's order.

Column: 13568_2025_1987_MOESM1_ESM.docx-4-gene_names
Genes (155): SLC60A2 GREM2 CCNT2 ADAMTS19 CSTPP1 NFIA THSD7B APP VAV2 GCSAML ASB3 PTPRT PRICKLE2 UBXN4 GALNT14 COL14A1 INPP5D SORCS2 EXPH5 KLF3 NMT1 CADM2 CACHD1 HOXB7 C2orf69 LINGO2 CSMD2 ABLIM2 FAM114A1 ERLEC1 NAA16 CSMD1 CCR10 KLHL1 FCHO1 MRAP2 SPEF2 LCT SLC9A3 NRG3 BTAF1 AUTS2 KCNH5 B3GALNT2 POR PSMA5 MKLN1 PIP4K2A GRIN2A RSRC1 ADAM12 HDAC9 KIF16B FLVCR2 PALB2 DARS1 DNAH9 C7orf57 SH3D19 CNTNAP2 BRWD1 PARPBP CACNA2D3 PALM TMEM41B BCL2L14 NID2 XRN1 CAB39 CCNJL RBFOX1 GNAI1 MCM6 UBXN2B FMO3 MRGPRE GRID2 MSRA NDUFA8 TRMT1L NR2C2 PCDH7 CCDC180 SLC38A4 GABBR2 COL23A1 CREB5 MYBPHL RUNX1 SIGLEC8 SLCO3A1 DAP PSMB1 SLC24A3 MYBPC1 PUM3 TMEM163 RIMBP2 DENND5A PTN FAM81B ASTN2 CAMSAP3 LTBP1 IL17RC PRR27 HHAT HEY2 TMEFF2 ANKS4B MLF1 PTPRG CEP112 LCOR ACMSD FRMD6 CNTNAP5 SEC23A MARCHF5 MAP3K19 CPEB3 SORT1 RAB3GAP1 TBCE MRPS25 ZNF423 SGCZ FRMD4A DCAKD R3HDM1 KIAA0232 RBMS3 PDE9A MICAL3 LMF1 NPAS3 MFSD1 ATR CNTNAP1 MLIP CEP55 TRIO ZRANB3 GCNT1 WDPCP CNOT4 ALDH1A2 TRAPPC11 LRBA ALK TOP1MT GRM5 GMPR REV3L GNG7

Column: 13568_2025_1987_MOESM1_ESM.docx-5-geneID
Genes (8): NAA16 TBCE ADAM12 CNOT4 SH3D19 AUTS2 INPP5D KIF16B
